Source: Rummagene, which extracts columns of genes from supplementary tables. Genes are given as human symbols even where the study used another organism, and not in the table's order.

Genes (8): ARHGAP9, FZD4, KCNJ5, KDM5C, LRP1B, PDE9A, YY1, ZFP37
Column: v1.xml-Table_1-Gene

Paper: PMC3371087
